Paper: PMC9633745
Source: Rummagene, which extracts columns of genes from supplementary tables. Genes are given as human symbols even where the study used another organism, and not in the table's order.

Column: mmc2.xlsx-Table_S1-Up-regulated_in_Muse-MSCs
Caption: genes and the downregulation of 912 genes in Muse-MSCs compared with MSCs (Figure 3C, **Table S1**)  Table S1. Upregulated- and downregulated-genes in Muse-MSCs compared with MSCs, related to Figure 3
Genes (1019): AACS ABCC10 ABCC3 ABCD3 ABCE1 ABCF1 ABHD2 ABR ACAP3 ACLY ADAM12 ADAM19 ADAMTS10 ADAMTS14 ADAMTS5 ADGRA3 ADGRG1 ADIPOR2 AEN AGAP3 AGPAT4 AGRN AHRR AKR1C1 AKR1C2 AKT2 ALAS1 ALDOA ALKBH8 AMD1 AMIGO2 AMPD2 ANAPC1 ANKH ANKRD10 ANO8 ANPEP ANXA10 AOPEP AP1B1 AP5B1 APCDD1L ARAP1 ARCN1 AREL1 ARFGAP1 ARFGAP2 ARHGAP44 ARHGDIA ARHGEF17 ARSI ASB6 ASPH ASPHD1 ASXL1 ATAD3B ATG16L1 ATOH8 ATP10A ATP13A1 ATP1B3 ATP2A2 ATP5F1E ATP5ME ATP5MF ATP5MJ ATP5MK ATP6V0B ATP8B2 ATPSCKMT ATXN2L ATXN7L3 B3GNT2 B4GALNT1 BAALC BAG6 BAIAP2 BAIAP2L1 BAK1 BAP1 BCAR1 BCAR3 BCL9L BGN BHLHE40 BLOC1S2 BMAL1 BMP1 BMP2 BMP4 BMS1 BOLA2-SMG1P6 BOLA2B BOLA3 BOP1 BRAT1 BRD9 BRMS1 BTBD19 C10orf90 C11orf87 C11orf96 C1QBP C1orf56 C3orf52 C8orf33 C8orf88 CACNA2D3 CALB2 CAMK2A CAMKK1 CAPN15 CASC3 CBFB CCAR2 CCDC57 CCDC8 CCDC86 CCL26 CCNL2 CD276 CD82 CDC42SE1 CDCP1 CDIP1 CDK17 CDK2AP1 CDK5RAP2 CDKN1A CEBPZ CEMIP CENPB CENPV CENPW CEP164 CEP170B CERK CGB3 CHD9 CHFR CHKB CHMP1B CHMP4A CHMP6 CHN1 CHPF2 CHST11 CHST2 CHST3 CHSY1 CHURC1 CIAO2A CIC CLCF1 CLDN14 CLDN4 CLIC3 CLIP2 CLK2 CLUH CMC2 CMTM3 CNOT12 CNTROB COA4 COA6 COL16A1 COL27A1 COL4A1 COL5A1 COL6A2 COL7A1 COLGALT1 COPS8 COPS9 COX16 COX17 CPNE2 CRADD CRIP1 CRIPT CRLF1 CRTC1 CRYBB2 CRYGS CSF1 CSF1R CSK CSKMT CSPG4 CSRNP1 CTDP1 CTNNB1 CYP51A1 CYTL1 DACT1 DCBLD1 DCBLD2 DCSTAMP DCUN1D5 DDR1 DDX10 DDX18 DDX21 DDX3X DDX51 DGCR8 DGKD DHRS4 DHRS9 DHX15 DHX16 DHX30 DHX34 DHX37 DHX8 DIP2B DIRAS1 DISP2 DLL3 DLX2 DLX5 DNAJA3 DNAJB11 DNAJB2 DNAJB5 DNAJC11 DNAJC15 DNLZ DNM1 DNMBP DOCK10 DOHH DOT1L DPH2 DUS1L DUSP2 DUSP3 DUSP5 DVL1 DYNLT3 E2F4 E2F7 EBNA1BP2 EDC3 EDEM1 EDNRA EGR1 EGR3 EHD1 EIF3B EIF3J EIF4G1 EIF4H EIF5AL1 ELFN1 ELK1 ELL2 EME2 EMG1 EMILIN1 EML1 ENPP1 EPHB2 EPS8L2 EREG ERF ESRRA EWSR1 EXOSC4 EXTL3 EYA2 F2RL1 F8A3 FABP5 FADS1 FADS2 FAM174C FAM216A FASN FBRSL1 FBXL19 FBXO32 FCF1 FERMT1 FGFRL1 FHIP2B FHOD1 FIBCD1 FKBP4 FKRP FLNC FLRT2 FMNL3 FOXD1 FOXP4 FPR1 FRMD4A FRMD5 FRMD8 FSTL3 FTH1 FUBP1 FURIN FXR2 FXYD5 FZD6 FZR1 G0S2 GABARAP GADD45B GAK GALNT10 GALNT6 GALNT9 GAS1 GATAD2A GATD3 GBA2 GCLM GDF15 GDNF GDPD3 GEM GEMIN5 GEMIN6 GLA GLI2 GLS GNA11 GNG5 GOLGA8B GPAM GPAT3 GPATCH11 GPATCH4 GPC1 GPR183 GPR68 GPRC5C GPS2 GPSM1 GPX3 GRB10 GRIA3 GRPEL1 GRWD1 GSR GTF2H2 GTF2IRD1 GTF3C3 H1-3 HACD2 HAPLN1 HAPSTR1 HAS1 HAS2 HBEGF HDAC1 HDAC5 HDGFL3 HEXIM1 HIP1 HK1 HMCN1 HMGCR HMGCS1 HMGXB3 HMOX1 HNRNPA1L3 HNRNPH1 HNRNPL HNRNPM HOMER2 HOXB2 HOXB6 HPCAL1 HS3ST3A1 HS3ST3B1 HSPA1A HSPA1B HSPB7 HSPB8 HSPBP1 HSPD1 HSPE1 HTRA3 HYOU1 HYPK ID1 ID3 IER3 IER3IP1 IFI30 IFITM10 IFNE IGF2BP3 IGFBP5 IKBKE IL11 IL21R IL6 IL7R ILF3 IMMP1L INHBA INPP5A INPPL1 INSIG1 IPO4 IPPK IRAK1 IRF2BPL IRGQ IRS1 ITGA10 ITGA2 ITGA3 ITGA5 ITPR3 IVNS1ABP JARID2 JMJD6 KCNAB2 KCNC4 KCNG1 KCNK3 KCNMA1 KCNN4 KCTD5 KDM5C KDM6B KHSRP KIAA0930 KIF1C KIF7 KIFC2 KIFC3 KIRREL1 KLF13 KLF16 KLHL18 KLHL21 KLHL26 KMT2D KRR1 KRT81 KRTCAP2 L3HYPDH LACC1 LAMB3 LAPTM4B LBH LDB2 LDLR LETM1 LFNG LIF LIMK1 LONP1 LOXL3 LPCAT2 LPXN LRFN4 LRP12 LRP8 LRPPRC LRRC15 LRRC59 LRRC75A LRRC8C LRWD1 LTO1 LTV1 LY6K LYPD1 LYPLA2 LZTR1 LZTS2 MAD1L1 MAK16 MALL MALSU1 MALT1 MAMLD1 MAN2C1 MAP1A MAP3K2 MAP3K4 MAP7D1 MAPK8IP3 MAVS MAZ MBD3 MCAM MDGA1 MDM2 ME1 MED24 MEF2C MEF2D METAP1 MFN2 MFSD12 MFSD2A MICA MICAL1 MICAL2 MICALL2 MID1 MID1IP1 MIF MLPH MLXIP MMP14 MORN4 MPHOSPH6 MRC2 MRPL12 MRPL20 MRPL23 MRPL52 MRPL53 MRPL57 MRPS12 MRPS17 MRPS18C MRPS28 MRTFA MSC MSMO1 MT1A MT1E MT1F MT1G MT1M MT1X MT2A MTA2 MTAP MTHFS MTLN MTMR2 MTSS2 MUC12 MYBBP1A MYBPH MYEOV MYLK MYO10 MYO9B NAA50 NACC1 NADK NAT10 NAV3 NBPF15 NBPF9 NCDN NCLN NCS1 NDUFA13 NDUFA3 NDUFA7 NDUFAF4 NDUFB1 NDUFB6 NDUFB9 NDUFC2 NDUFS5 NETO2 NFATC2 NFIL3 NGEF NGF NHERF2 NHSL3 NIBAN2 NICOL1 NMB NME2 NOC2L NOL4L NOL6 NOL9 NOLC1 NOP16 NOP2 NOTUM NPEPPS NPIPA1 NPIPA5 NQO1 NREP NRP1 NRP2 NSMF NSUN2 NT5DC2 NUDT16 NUMBL NUP58 NUS1 OSBPL3 P4HA3 PAGR1 PAM16 PAQR5 PCNX3 PCSK7 PDCD11 PDGFA PDGFRB PDLIM4 PDPR PECAM1 PEDS1 PENK PES1 PET100 PEX6 PFDN2 PFKFB3 PFKFB4 PFKM PFKP PGAM5 PGD PGF PHACTR2 PHC2 PHETA1 PHKG1 PHLDA1 PHLDA2 PHLDB1 PHRF1 PICALM PIP4K2A PIP5K1A PITPNM1 PLA2G4A PLAU PLAUR PLCG2 PLEK2 PLK3 PLPP4 PLXNA4 PMEPA1 PNO1 PNPLA3 PNPLA6 PNPT1 PODXL POLD4 POLG POLR1C POLR2F POLR2J3 POLR3K POLRMT POMT2 POP1 POP5 PPARD PPME1 PPP1R12C PPP1R14C PPP1R9B PPP2R5D PPP6R1 PRDX1 PRG4 PRKCA PRMT3 PROCR PRPF8 PRPS1 PRR5L PRRC2A PSMA2 PSMA6 PSMD11 PSMD2 PSMD9 PTBP1 PTGES PTGR1 PTGS1 PTGS2 PTHLH PTMA PTP4A1 PTPA PTPMT1 PTPRE PTPRN PTPRU PTRH2 PUM3 PURB PUS1 PVR PWP2 PXN QSOX2 RAB11FIP3 RABGGTB RAI1 RASA1 RASA3 RASA4 RASSF9 RBIS RBM14 RBM19 RBM8A RCC1 RCC2 RFLNB RGCC RGS2 RGS20 RHOB RHOBTB3 RHOT2 RICTOR RNASEK RNF114 RNF145 ROMO1 RPL17 RPL26L1 RPL36 RPL36A RPL37 RPL38 RPL39 RPP21 RPS10 RPS13 RPS17 RPS21 RPS26 RPS27 RPS28 RPS29 RPTOR RRAD RRP12 RRP15 RRP7A RRP9 RTKN2 RUNX1 RUNX3 S100A2 S100A6 SACK1G SACS SALL1 SAMD11 SAMD4B SART1 SBF1 SCAF1 SCAP SCARA3 SCARF2 SCD SCRIB SCX SDC1 SDC4 SDE2 SEC11C SEC14L2 SEC61A1 SEC61G SEL1L3 SELENOI SEM1 SEMA7A SERINC2 SERINC5 SERPINE1 SFT2D1 SGSM3 SH2B3 SH3BP4 SH3PXD2B SHISAL1 SIK2 SINHCAF SIPA1L1 SIRPA SKIL SLC16A1 SLC17A9 SLC19A2 SLC20A1 SLC25A13 SLC25A22 SLC25A32 SLC26A6 SLC29A1 SLC2A1 SLC35F2 SLC36A1 SLC39A14 SLC4A2 SLC4A7 SLC5A6 SLC6A8 SLC7A5 SLC9A1 SLIRP SMAD7 SMG5 SMN1 SMN2 SMOC1 SMOX SMPD4 SMTN SNAI1 SNAPC4 SNRPD1 SNRPD3 SNRPE SNRPF SNRPG SOCS1 SOCS2 SOX4 SPACA6 SPDL1 SPECC1 SPG7 SPHK1 SPRY4 SQLE SRD5A1 SREBF2 SREK1IP1 SRF SRSF1 SRSF2 SRSF3 SRSF7 SRXN1 SSBP3 SSH1 STARD4 STC1 STIP1 STK11IP STK24 STK35 STK36 STK38L STRA6 STX1A SUGCT SULF1 SUN2 SURF4 SUSD5 SV2A SYNDIG1 SYNJ2 SYTL3 SYTL5 SYVN1 TAF1C TAFA5 TAGLN2 TAGLN3 TAOK2 TARDBP TBC1D4 TBX2 TBX3 TCF7 TDG TENM3 TET3 TEX10 TFPI2 TFRC TGFB1 TGFB2 TGFBI THADA THOC3 THUMPD2 TIGAR TIMM10 TIMM8A TIMM8B TIMP3 TIPARP TKT TLE1 TLNRD1 TMA7 TMEM117 TMEM158 TMEM184B TMEM233 TMEM250 TMEM259 TMX4 TNC TNFRSF10B TNFRSF10D TNFRSF21 TNFSF11 TNK2 TNPO2 TNS1 TOM1 TOMM22 TOMM34 TOMM5 TP53RK TPST1 TRA2B TRABD TRAF7 TRAPPC14 TRIB1 TRIM16 TRIM28 TRIM61 TRMT1 TSC2 TSPAN13 TSPAN2 TTLL12 TTYH3 TUBA4A TUBB3 TWF1 TXNDC5 TXNRD1 TYK2 TYW3 U2AF2 UAP1L1 UBE2O UBE2S UBE2V1 UBP1 UCK2 UCN2 ULK1 UNC5B UNKL UPF1 UPK3BL1 UPP1 UQCC5 UQCR10 UQCRQ URB1 USF1 USP7 UTP11 UTP25 VARS1 VARS2 VASN VASP VDR VEGFA VEGFC VMP1 VPS37B VWA1 WASHC1 WDFY2 WDR12 WDR37 WDR4 WDR55 WDR81 WDR91 WLS WNT5A WNT5B WNT7B WNT9A XPR1 YKT6 YRDC ZBTB17 ZBTB40 ZBTB7B ZCCHC14 ZEB1 ZFAND5 ZFYVE27 ZNF175 ZNF207 ZNF281 ZNF282 ZNF316 ZNF335 ZNF365 ZNF469 ZNF593 ZNF697 ZNF703 ZNF746 ZNG1B ZNRD2 ZRANB2

Column: mmc2.xlsx-Table_S1-Down-regulated_in_Muse-MSCs
Genes (897): A4GALT AAMDC ABCA6 ABCA8 ABCA9 ABHD14A ABHD14B ABI3BP ABLIM1 ACAN ACE ACSS3 ACTA2 ADCK2 ADD3 ADGRL2 ADIRF ADM AEBP1 AFAP1 AGA AHCY AHNAK AHNAK2 AHR AK3 AK4 AK5 AKR1A1 AKR1C3 AKR7A2 AKTIP ALCAM ALDH1A3 ALDH1L2 ALDH7A1 ALKBH7 AMOTL1 AMOTL2 ANG ANGPT1 ANK1 ANK3 ANKRD12 ANKRD29 ANKRD35 ANTXR2 ANXA1 ANXA2 AP1S2 APLP2 APOE APOL1 APOL3 APOL6 ARHGAP21 ARHGAP29 ARL2 ARL2BP ARL6IP5 ARMCX3 ASAP2 ASNS ASS1 ATL1 ATL3 ATP11C ATP5PO ATP6AP2 ATRAID AVPI1 B2M B4GALT4 BACE2 BAD BDKRB2 BDNF BEX4 BLVRB BMPER BNC2 BNIP3L BORCS7 BST1 BST2 BTG1 BTN3A2 BZW1 C11orf68 C12orf57 C12orf75 C1GALT1 C1R C1S C1orf122 C1orf21 C1orf54 CACNA2D1 CALD1 CALM3 CAMK1 CAMK2N1 CAMLG CAP2 CAPG CARD10 CARHSP1 CARS1 CAV1 CAV2 CBR3 CCBE1 CCDC102B CCDC107 CCDC50 CCDC80 CCDC85B CCN1 CCN2 CCN5 CCN6 CCND1 CCNDBP1 CCNI CCPG1 CCS CD151 CD248 CD4 CD47 CD63 CD68 CD74 CD81 CD9 CDA CDC42EP2 CDC42EP5 CDKN2A CDKN2D CDO1 CEBPD CEP126 CEP170 CEP57 CERCAM CFAP410 CFD CFH CHAC1 CHI3L1 CHIC2 CHID1 CHMP2A CHMP2B CHPT1 CHRDL1 CILK1 CIRBP CITED2 CKAP2 CKS1B CLDN11 CLEC11A CLEC2B CLEC3B CLIC4 CLIP1 CMKLR2 CNN1 CNPY4 CNRIP1 CNTLN CNTNAP3B COL12A1 COL14A1 COL22A1 COL3A1 COLEC12 COPS7A COPZ2 COX7A1 COXFA4L2 CPED1 CPNE3 CPQ CRABP2 CRAT CREBRF CRHBP CRIM1 CRYBG1 CRYL1 CSRP1 CST3 CST6 CTBS CTNNAL1 CTNNBIP1 CTSA CTSB CTSC CTSD CTSF CTSK CTSL CTSZ CXCL1 CXCL12 CXCL6 CYB561 CYB5A CYB5R3 CYBA CYBRD1 CYGB CYP1B1 DAB2 DBP DCLK1 DCN DCTN2 DDAH1 DDAH2 DDIT3 DDIT4 DDR2 DECR1 DEK DENND10 DEPP1 DERA DESI2 DHRS3 DHRS4L2 DIAPH3 DKK1 DKK3 DNAJC1 DNAJC4 DNASE1L1 DOK5 DPP7 DPYSL2 DRAP1 DSEL DUSP1 DYNC1LI2 DYNC2I2 EBF1 EBF2 ECI2 ECM1 ECM2 EEF1A1 EFEMP1 EFEMP2 EIF3E ELN EMP1 EMP2 ENC1 ENG EPAS1 EPB41L2 EPG5 EPHA4 EPHA5 EPRS1 EPS8 ERCC6 ERGIC3 ERP29 ESM1 EVI5 EXT1 EXTL2 F2R FAM107B FAM110B FAM111A FAM114A1 FAM20A FAM229B FAM3C FAM43A FAM50A FARP1 FBLN1 FBLN2 FBLN5 FBLN7 FBN1 FBXO17 FCGRT FEZ1 FEZ2 FGD4 FGF5 FHIP2A FHL1 FHL2 FJX1 FKBP14 FKBP7 FKBP8 FLNB FLOT1 FN3KRP FNDC4 FOS FST FSTL1 FUCA1 FXYD1 FYN GAA GALK1 GALM GALNT1 GALNT5 GAMT GAS6 GASK1B GBE1 GBP2 GBP3 GCC2 GDF5 GET1 GFRA1 GFUS GGT5 GINM1 GLT8D1 GLT8D2 GMDS GNG12 GOLM1 GOLM2 GPNMB GPRC5A GPX4 GPX8 GRAMD2B GRHPR GRN GSDMD GSN GSTA4 GSTK1 GULP1 GXYLT2 GYG1 GYPC HAGH HCFC1R1 HEBP1 HEG1 HEPH HEXA HGF HHIP HIF1A HILPDA HIPK3 HLA-A HLA-B HLA-C HLA-DMA HLA-DPA1 HLA-DPB1 HLA-DRA HLA-DRB1 HLA-DRB5 HLA-E HLA-F HLTF HMGB2 HMGCL HNMT HOXA10 HOXA5 HS3ST1 HSCB HSD17B11 HSPB6 HSPG2 HYI ICAM2 IDH2 IFI16 IFI27 IFI27L1 IFI6 IFIT3 IFITM2 IFITM3 IFT20 IGFBP1 IGFBP2 IGFBP3 IGFBP4 IGFBP6 IGFBP7 IL11RA IL1R1 IL6ST ILK ING4 IPO5 IRF1 ISG15 ITGA7 ITGBL1 ITM2B ITM2C JADE1 JAK2 JCAD JDP2 JUN KAZALD1 KAZN KCNK15 KCNK2 KCTD12 KCTD16 KDELR3 KIAA1217 KLF4 KLF9 KLHDC2 KRCC1 KRT14 KRT16 KRT18 KRT19 KRT7 KRTAP1-5 LAMA4 LAMC1 LAMP2 LAPTM4A LAYN LDAF1 LDHA LDOC1 LEPR LEPROT LGALS3 LGALS3BP LGMN LHFPL6 LMAN1 LMBRD1 LMF1 LMO2 LOX LOXL1 LOXL2 LPAR1 LPCAT4 LPIN2 LRP1 LRPAP1 LRRN4CL LTBP1 LTBP2 LUM LXN LY6E LY96 MAF MAFF MAGED2 MAGEH1 MAN2A1 MAP1LC3A MAPK3 MARCKS MCEE MCRIP1 MCUB MDK MEDAG MEOX2 MEST METRNL MFAP5 MFGE8 MGLL MGP MGST3 MINDY2 MKI67 MNS1 MOK MORC4 MOXD1 MPG MPST MRGPRF MRPS6 MT-ATP6 MT-CYB MT-ND5 MT-ND6 MTHFD2 MTRFR MTURN MTUS1 MYCBP2 MYH10 MYL12A MYL9 NAAA NAGK NAGLU NAPEPLD NBL1 NCAM2 NCEH1 NCKAP5 NCOA7 NECTIN3 NEFM NEK7 NEXN NFIA NFIB NFIX NFKBIZ NIBAN1 NLRP1 NMRK1 NMT2 NNMT NPAS1 NPDC1 NQO2 NR4A2 NT5DC1 NT5E NTAN1 NTM NTN4 NTRK2 NUCB1 NUCB2 NUCKS1 NUPR1 OAT ODF2L OLFM2 OLFML1 OLFML3 OPTN OS9 OSBPL1A OSMR OSR1 OSR2 OXR1 P2RY6 P4HA1 PALMD PAMR1 PAPSS1 PAPSS2 PARP14 PARP9 PCBD1 PCDH9 PCGF5 PCMTD1 PCOLCE PCOLCE2 PCYOX1 PDCD4 PDE1C PDE5A PDGFRA PDIA5 PDK2 PDLIM1 PDLIM2 PEAK1 PEAR1 PFN2 PGM1 PHF19 PHGDH PHKB PHPT1 PIGK PIGT PINK1 PKIG PKN1 PLA2R1 PLAAT3 PLAAT4 PLAC9 PLAT PLD3 PLEKHF1 PLIN3 PLPP3 PLSCR1 PLSCR4 PLTP PMAIP1 PMF1 PMM1 PMP22 PMVK PNMA2 PNRC1 PODN POSTN PPARG PPIC PPL PPP1R14A PRAF2 PRCP PRDX4 PRDX5 PRELP PRICKLE1 PRNP PROS1 PRR16 PRSS23 PRUNE2 PSAP PSAT1 PSD3 PSIP1 PSMB8 PSMB9 PTGER4 PTGFR PTGIS PTN PTP4A2 PTTG1IP PTX3 PXK PYCARD PYCR1 PYGL QSOX1 RAB29 RACK1 RALGPS2 RALY RAMP1 RARRES1 RASSF1 RASSF8 RB1CC1 RBM3 RBMS3 RBP4 RBPMS RCAN2 RCN1 RCN3 RDH14 REXO2 RFLNA RFNG RGMB RGS4 RIMS1 RNF141 RNH1 ROCK1 ROCK2 ROGDI RPA2 RPL13A RPL3 RPN2 RPS11 RPS20 RPS6KA2 RRAS RRAS2 RTL8C RTN4 RUNX1T1 S100B SAMD9L SAP30 SBSN SCCPDH SCPEP1 SCRG1 SCUBE3 SDCBP SDCCAG8 SEC63 SELENBP1 SELENOP SEMA3A SEMA3C SERPINB1 SERPINB2 SERPINB6 SERPINF1 SERPING1 SERTAD2 SERTAD4 SESN3 SESTD1 SFR1 SFRP1 SFRP4 SGCE SGMS2 SH2D4A SH3BGRL SH3D19 SH3RF3 SHFL SIX2 SLC12A6 SLC14A1 SLC16A4 SLC16A7 SLC25A36 SLC25A4 SLC2A4RG SLC38A1 SLC43A3 SLC66A3 SLFN5 SLIT2 SLIT3 SMAD3 SMAP1 SMARCA1 SMC2 SMIM10 SMURF2 SNED1 SNTB1 SNTB2 SNX2 SNX6 SOBP SOCS3 SOD3 SORBS3 SOX9 SP100 SPATC1L SPOCK1 SPRY1 SPSB3 SPTBN1 SPTLC3 SQOR SRGN SSB SSBP2 SSPN SSR4 ST3GAL5 ST8SIA1 STARD13 STAT1 STAT3 STC2 STEAP1 STEAP4 STING1 STMN1 STN1 STX7 SUMF1 SVEP1 SVIL SVIP SYNC SYNE1 SYNE3 SYNGR1 TAGLN TAP1 TBC1D2 TCEA3 TCEAL7 TCF7L1 TCTN1 TES TEX264 TFG TFPI TGFBR2 TGFBR3 TGIF1 THBS1 THBS2 THBS3 THSD4 THY1 TIMP1 TIMP2 TLCD5 TM4SF1 TMED3 TMEM106B TMEM106C TMEM120A TMEM14C TMEM171 TMEM200A TMEM230 TMEM243 TMEM45A TMEM47 TMEM50A TMEM59 TMEM91 TMEM98 TMSB4X TMTC1 TNFAIP3 TNFAIP8 TNFRSF11B TNFRSF1A TNFSF12 TNXB TOP2A TP53I11 TP53I13 TPM2 TRIB3 TRIM47 TRIM56 TRIM8 TRIOBP TRNP1 TSLP TSPAN4 TSPO TST TTC3 TUBA1A TUBA1B TXNIP TYMS UACA UBE2L6 UGCG UGGT2 UPF3A UTRN VAMP5 VAT1 VCAM1 VCAN VEGFB VEPH1 VGLL3 VIM VKORC1 VPS28 VSIR WDFY1 WHR1 WIPI1 WIPI2 XAF1 XBP1 YIF1A YIF1B YIPF2 YIPF3 YPEL3 YPEL5 ZBTB20 ZCCHC17 ZCCHC24 ZCRB1 ZEB2 ZFHX3 ZFHX4 ZFP36 ZFP36L2 ZMAT3 ZNF292 ZNF503

Column: mmc5.xlsx-Table_S4-Gene_name
Caption: See **Table S4**  Table S4. Primer sequences used in this study, related to key resource table
Genes (18): ANXA2 CAV1 CD19 CD34 CD79A CDKN1A HLA-B HLA-DRA HLA-DRB1 HLA-DRB5 MDM2 MT-ATP6 NANOG POU5F1 PSAT1 RPL3 RPS26 SOX2

Column: mmc3.xlsx-Table_S2-Up-regulated_in_MSC-2
Caption: at lower levels in the MSC-2 cluster than in the MSC-1 cluster (Figure 5B, **Table S2**)  Table S2. Upregulated- and downregulated-genes in MSC-2 compared with MSC-1, related to Figure 5
Genes (181): ABHD2 ACSL4 ADAMTS5 AKR1C1 AKR1C2 AKR1C3 ANGPT2 ANKH ANKRD35 APCDD1L APOE ARHGEF3 ARRDC3 ARSI BAALC BAX BDKRB2 BHLHE41 BMP2 BOC BRINP1 BTG1 C1R C1S CAMK2N1 CCDC102B CCN5 CD74 CDK5RAP2 CDKN1A CDO1 CFI CHI3L1 CISD1 CLK1 CMTM8 COL14A1 COL6A2 COL6A3 COL7A1 COL8A1 COLEC12 CTHRC1 CTNNB1 CTSF DBP DDIT4L EDIL3 EDNRA EFNB1 EGR1 EMILIN1 ENPP1 EPHX1 EPSTI1 ERMN ETV1 FAM20C FBXO32 FGF7 FOS FOSB FTH1 FZD1 GADD45B GAP43 GAS1 GBP2 GEM GFPT2 GGT5 GLIS3 GPC6 HBP1 HDAC5 HLA-DMA HLA-DPA1 HLA-DPB1 HLA-DRA HLA-DRB1 HLA-DRB5 HMOX1 HOXA5 HSD11B1 HTRA3 ID1 ID2 ID3 IER3 IER5L IFI16 IFITM1 IL11 INSIG1 IRX3 ITGA10 JUNB KCNK15 KLF9 KLHL24 LACC1 LBP LSP1 MAPK10 MARCKSL1 MDK MIF MMP14 MMP2 MRC2 MT1M MT1X MYLIP NAMPT NET1 NETO2 NINJ1 NMB NNMT NOP53 NRP2 OLFM2 OLFML2B PAM PCOLCE PDGFRA PDGFRB PDIA5 PGF PHLDA1 PLA2R1 PLAU PLSCR1 PLXNA4 PMEPA1 PPFIBP1 PTGS2 PTK7 RAB13 RARRES1 RASD1 RGS2 RGS3 RUNX1 RUNX2 SCX SERPINF1 SERPING1 SERTAD4 SFRP4 SH3PXD2B SLC1A3 SMAD7 SNAI1 SNED1 SOD3 SOX4 SRPX SRPX2 STAT3 STEAP1 STEAP2 SUGCT TBX3 TCF4 TENM4 TENT5A THBS2 TIPARP TMEM119 TMT1A TNFSF10 TRIM22 VCAM1 VEGFA VGLL4 WNT5A YPEL3 ZBTB20 ZFP36L1 ZNF503

Column: mmc3.xlsx-Table_S2-Down-regulated_in_MSC-2
Caption: at lower levels in the MSC-2 cluster than in the MSC-1 cluster (Figure 5B, **Table S2**)  Table S2. Upregulated- and downregulated-genes in MSC-2 compared with MSC-1, related to Figure 5
Genes (240): ABI3BP ACAN ACKR3 ACTA2 ACTB ADAM9 ADGRL2 AFAP1 AKAP12 ALCAM ALDH1A3 AMOTL2 ANGPTL4 ANKRD1 ANXA2 AREG ARHGAP29 ARPC5 ASAP2 ASNS ATP1B1 AVPI1 AXL B4GALT4 BDNF BEX1 BMPER C12orf75 CACNA2D1 CALD1 CALM2 CAP1 CAP2 CAV1 CAV2 CAVIN1 CCN1 CCN2 CCND1 CD248 CD55 CD9 CDA CDC42EP2 CDC42EP3 CDH2 CDH6 CDK6 CHAC1 CKB CLIC3 CLIC4 CMKLR2 CNN1 COL11A1 COL4A1 COXFA4L2 CPA4 CPED1 CRABP2 CRHBP CRIM1 CSRP1 CTNNAL1 CXCL6 DDAH1 DHRS9 DIAPH3 DKK1 DLC1 DRAP1 DSP EBF2 EFNB2 ELN EMP3 ENC1 ENDOD1 ERCC6 ESM1 FAM107B FAM180A FBN1 FERMT2 FGF1 FHL1 FJX1 FLNB FMN2 FST GBE1 GBP3 GNPNAT1 GPRC5A GRB14 GREM1 GREM2 HERC4 HHIP HRCT1 IGFBP1 IGFBP5 IPO5 ITGA6 ITGA7 ITGBL1 JAG1 JCAD KCNQ5 KLF4 KRT14 KRT16 KRT18 KRT19 KRT7 KRTAP1-5 LGMN LIMS2 LMO7 LOX LOXL2 LOXL4 LPCAT4 LY6K MAP1B MEOX2 MEST METRNL MFAP5 MGLL MMP16 MOXD1 MSRB3 MTHFD2 MYADM MYEOV MYL12A MYL9 NCKAP5 NEFM NEK7 NEXN NMT2 NPR3 NRXN3 NTN4 ODC1 PALLD PAMR1 PAWR PCOLCE2 PDE1C PDLIM5 PEA15 PEAR1 PERP PHLDA2 PLAT PLK2 PLS3 PLXNA2 PNP PPP1R14A PPP1R3C PRELP PRSS23 PRSS3 PSAT1 PSPH PTGER1 PTHLH PTX3 RAB3B RALGPS2 RAMP1 RGMB RGS4 RIMS1 RPS6KA2 RRAS2 RTN4 S100A10 S100A16 S100A4 SCRG1 SCUBE3 SEMA3A SEMA3C SERPINB2 SERPINE1 SERPINE2 SFRP1 SGMS2 SH2D4A SIX2 SLC12A6 SLC25A4 SLC38A1 SLIT3 SMURF2 SPTBN1 SPX SRGN STC2 STK17A SVIP SYNE1 TAGLN TBC1D2 TFPI2 TGM2 THSD4 THY1 TIMP3 TINAGL1 TMEM171 TMEM47 TMSB4X TNFAIP3 TNFRSF11B TNFRSF12A TNXB TPM1 TPM2 TRIB3 TRNP1 TSLP TUBA1A TUBA1B TUBA1C TUBB TUBB2A TUBB4B TUBB6 UACA UGDH VCAN VEGFC VSIR WDR1
